Paper: PMC7738558
Source: Rummagene, which extracts columns of genes from supplementary tables. Genes are given as human symbols even where the study used another organism, and not in the table's order.

Column: Table_1.DOCX-0-Gene
Caption: genes panels [97 (627,782 kbp) + 57 (241,143 kbp) + 10 (49,312 kbp) genes, **Supplementary Tables 1**]  Click here for additional data file
Genes (96): CCND1, CAPN2, TGFBR2, FBN2, DSE, MTRR, HOXA1, SMAD2, COL1A2, FKBP14, CHST14, NOS3, RET, TNXB, GATA5, ELN, ABCC6, EMILIN1, GNAQ, B3GAT3, KCNJ2, ADAMTSL4, CBS, AGTR1, MAPK1, LRP1, FGF8, MTR, AGGF1, CRYBA1, LTBP1, SKI, MMADHC, TGFB3, PLOD1, MMP2, MFAP2, DCN, ACE, LRP6, PDIA2, AXIN1, NOTCH1, FBLN5, AGT, COL1A1, MYH11, ACTA2, COL5A2, SMAD4, SMAD3, LRP5, COL6A1, MAPK3, PTGS1, COL11A1, ENG, PTGS2, FLNA, FN1, TGFBR3, PDCD10, EMILIN3, CCM2, COL6A2, FBN1, AGTR2, LTBP4, VHL, ACVR1, SLC2A10, COL6A3, MYLK, EMILIN2, KRIT1, TGFBR1, B3GALT6, ADAMTS10, UFD1, ADAMTS17, COL2A1, MMP9, COL5A1, JAG1, NKX2-5, ZPLD1, LTBP3, COL11A2, COL3A1, LTBP2, MTHFR, B4GALT7, TGFB2, COL9A1, ADAMTS2, TGFB1

Column: Table_1.DOCX-1-Gene
Caption: genes panels [97 (627,782 kbp) + 57 (241,143 kbp) + 10 (49,312 kbp) genes, **Supplementary Tables 1**]  Click here for additional data file
Genes (57): SREBF2, BTN2A1, SREBF1, GPIHBP1, LMF1, NPC1, PPP1R17, STAP1, CH25H, ABCG2, DAB2, SAR1B, GCKR, NYNRIN, ANGPTL3, LIPI, GPD1, INSIG2, APOA5, APOC3, GHR, APOE, LRP1, CELSR2, LDLRAP1, HFE, LIPC, ST3GAL4, APOA2, EPHX2, ABCG8, LPA, NPC1L1, SLC22A1, APOC2, LDLR, LCAT, APOA4, ITIH4, APOA1, CETP, ABCG5, PCSK9, HMGCR, APOB, ABCA1, ABCB1, LPL, SLCO1B1, SCARB1, OSBPL5, DGAT1, MYLIP, CREB3L3, MTTP, PON1, NPC2

Column: Table_1.DOCX-2-Gene
Caption: genes panels [97 (627,782 kbp) + 57 (241,143 kbp) + 10 (49,312 kbp) genes, **Supplementary Tables 1**]  Click here for additional data file
Genes (10): P2RY12, ITGA2B, GP5, GP9, VWF, F8, GP1BA, ITGB3, ADAMTS13, GP1BB
